Paper: PMC10149999
Gene lists read by software from the paper's tables and supplementary files (Rummagene). Names were converted to human gene symbols, whatever the organism studied; row order is not kept.

Column: fimmu-14-1147710.nxml--Targets
Caption: play distinct roles in the polarization of macrophages in different diseases. As summarized in **Table 1**  M1 macrophage polarization by miRNAs in various diseasesRictorTGM2EREGKlothoSIRT1TRAF6SOCS-1, SIRT1KLF4IRF1Beclin-1, Atg5PTENNR4A, AMPKLXRαNLRP3unknownZEB1IRF4PPARδ
Genes (10): TGM2 TRAF6 PTEN SIRT1 NLRP3 IRF1 ZEB1 IRF4 KLF4 EREG
